Gene lists read by software from the paper's tables and supplementary files (Rummagene). Names were converted to human gene symbols, whatever the organism studied; row order is not kept.

Genes (802): SOX17 GLYCTK TRIM25 CCL4 CORO1A LARP6 DEPP1 MIF BHMT2 STXBP6 CREB3L4 KCNT2 MITF TUBG2 FGF9 MAP1B SLC2A5 RHOB CYB5R2 SERPINA1 IL17D UHRF1 SLC39A8 BTG2 BZW2 P2RX4 GDF5 FKBP10 ELFN1 VCAM1 ERRFI1 ITIH5 TTPA PPBP RORC CSPG4 APOC1 FSTL3 KHDC1 PCED1B STS CCL18 TTYH3 PRKCZ LHCGR C11orf96 H2AC16 CCR1 DHDDS FN1 UBL3 OR5V1 CSF3R PER3 NAT2 OLFML2B COPZ2 RGS2 FRMD1 OTOR TNMD ITPRIP GEM SLC7A7 HSPB2 CBS PID1 OSMR UCHL1 RYR2 PTPN21 ITSN1 TMEM163 NOX4 BTC MYH6 CIB2 PITX2 PTPRS PAPPA MDFI ANKRD65 DFFB LRRN4 KRT6A TSHZ2 CFH RGSL1 STK36 LGR6 SOX9 TENM1 TANC2 C5AR1 NQO1 TMEM97 PRSS22 TPO URB2 HBEGF MICB MPPED2 GREM1 DRC11 ANKRD40 KCNJ3 EPYC CEBPD EGR1 COLQ GLYAT NEXN DRAM1 PDIA4 SOCS3 COL6A3 MSRB3 JUNB LEP TLCD2 PODXL ZNF704 ZNF57 ATP1B2 ISM1 DMTN LMO3 IL18R1 ADGRD1 GH1 ALDH1A1 MMRN1 ACLY GSTM5 LPCAT3 PCDHB5 HSD11B1 AREG HLF H2AC6 APOD CHTF18 CTCFL FAM13A TF B3GNT7 C1QTNF3 LTF TPBG MYRFL TSKU SLC2A3 CSRNP1 LIMCH1 CD69 TIGD5 DCDC2 POLE2 FDXACB1 FCN1 PIR TMEM158 PGRMC2 MTURN NMT2 EIF4E3 COX7A1 NPR3 APOLD1 EHBP1 CLDN1 TRIM47 INHBB KCND1 PRUNE2 CFHR2 KCNH8 ATF3 PMEPA1 PEG3 PELI2 SHH GSTT2 EVA1A PER2 MOCOS NNAT WIF1 CALHM6 COL27A1 TNS1 H2BW2 BMAL1 CARMIL1 TMEM218 ABCA8 TGM2 MBNL2 C8orf34 ADAMTS5 NUBP2 CEMIP2 CRISPLD2 HBD CFD JUN PPP1R36 CSF2RB GATA6 FASTKD3 HSPB7 NABP1 PPP1R15A UPK3B SIGLEC16 RSPO3 C3orf22 MARCO CXCR4 AQP3 MST1 NFIX LNPEP NKAPL SH3BGR ELOVL6 STOX1 CFAP47 RHOQ VSIR BMAL2 EGFL6 FREY1 HEMGN AMOT RRM2 SMTNL2 HHEX GPR65 KRT2 IRGM HP LRRN3 CLDN16 FIBIN CXCL2 SFRP1 GPR18 SPIDR MUC16 FASN ASPH GFPT2 ILDR2 GGCT CCDC85A GLOD5 NEK5 TRDN REC8 ITGA8 PFAS FADS2 SULF2 RBPMS2 SUSD1 SLC30A1 FAXDC2 MYC FMO3 SFRP4 NHSL3 SH3D19 HOXA11 PRKAR2B GPR34 CTSW PPP1R1A SYCP1 ELMOD3 RGS1 MAP3K20 CDC50B ANGPT2 ANGPT1 TTC36 TMEM45A FCGBP MST1R GRAMD1B SLC16A1 MAFF HIGD1B SH3BGRL2 ESRRG AGPAT5 CCNA2 DGKI SESTD1 RNF180 SLC39A14 MC1R ATP9A LPIN1 WDR54 KRT222 SIDT1 TMEM182 EGR2 ARFGEF3 AP4M1 UBE2L6 ESM1 VCAN NFE2 ATXN7L2 VLDLR H1-2 TUSC3 C3 SPINK2 FAM216A KCNK5 CXCL1 CARNS1 CPED1 TSPAN32 MYOZ1 CBLN2 CCNB1 SSPN DTX4 GATA5 PDPN C6 PTK7 APOL1 DYRK4 RASD1 PSG4 SNCG NOD2 ATP6V0E2 PTX3 MCTP2 PLAAT4 GYS1 FMO2 H1-3 CCL21 CGN NR1D2 FOSB FOXP4 TRAF5 ZBTB16 COL5A1 CCN2 PLAC1 MYO1A SCUBE2 PCOLCE2 IRF1 MYZAP CFB CHI3L2 TRNP1 GADD45A NME9 SYNE3 CAMK2N1 NAIP FCGR3B RHOBTB3 SELE C6orf132 C2CD4B NHERF1 POGLUT2 PPFIBP2 LDAF1 PDZRN3 CHADL CYS1 HSPB6 CFI STC1 SSMEM1 LONRF1 TTK ZWINT CLSTN2 CENPF ABCG1 ZNF541 HSD17B6 KDM5D SOD3 LXN FAM107B RGS7BP C1orf198 IL1RAP KCNH3 MYOM1 CETP EPSTI1 PLA2G3 NR4A1 APOL5 GADD45B RGS22 FZD10 ADM ALAD TMEM37 CPXM1 ZNF792 PHLDA2 RMI1 FANCI FDXR TOB2 UBE2QL1 CRTAM KRT1 CCDC85C TRARG1 ALDH4A1 MYOC PKM PATE2 SMAD7 PDK4 ASPNAT ABRACL ANKRD35 CLDN15 CETN1 PTGIS FRZB SEMA4B PROCR NEGR1 LY9 STX7 GINS1 KCNQ4 DGAT2 FCN3 SYTL4 C16orf78 NPY5R NTNG2 ALDOC PSMB8 ACSM5 CA3 ZFAND5 TLCD3A BHLHE41 FJX1 CAB39L FNDC1 SCO1 FAM149A HCAR1 TSTD1 JHY CACNB3 TLCD4 SGPP2 CCN4 SPTBN1 SNCB SDF2L1 COBLL1 MAPT GRIN2C EYA2 ARPC3 G6PD HK3 OSR2 RASSF4 PLIN4 AIG1 LDLRAD4 SACK1H SNAP91 ADAMTS1 SORL1 MLST8 GSC DUSP5 QRFPR PF4 SDSL PABPC1L MUC1 EPHA2 RFPL3 ZNF467 PLAC9 KIF20A RIPOR3 SYNM LRP2 TMOD2 NEIL2 KLF2 SMPD3 TAS1R1 KRT18 RNF150 ALDH5A1 CCDC125 P2RX7 ARL4C PGC GORAB AFF3 DPT EPPK1 SLC24A3 DIXDC1 POPDC3 SPP2 MELTF CRIP3 MRAP2 IGLL5 THRB PRG4 OR1F1 PRRG3 CNTNAP1 DTL TNC TNFRSF21 CDC7 TMEM61 CIART BICDL1 STAR NRCAM DNAJB4 FHL1 CRB2 CAVIN2 BCAT2 EPB41L1 IL6 MYH13 ADAMTSL3 APC2 ANGPTL4 MAGEL2 C1R NGFR CCDC3 EPDR1 IL4I1 ASPA RIMBP2 TFF2 TIMP1 BCL7A ISLR EFNA3 H2BC21 MAGEA11 CXCL6 HSPA2 HMMR NR4A2 ABCA1 MPZ RTP4 FGFR2 LIPF COL3A1 RXRG PLLP ABCA9 CXADR MRRF GNAL FASTKD1 TULP4 FKBP11 CD1D ZFP36 NOP2 PHLDA1 NUBPL DUSP4 ACTL9 IL4R TMCC1 GML LMNB2 ECM2 PDE4DIP ADRB1 PDZD2 BAG3 NDRG2 PALLD KLF9 ZNF155 SECTM1 NID2 DDX39A MYO16 SGO2 PPP1R14A PCDH9 THBS1 EGR3 CD164 ADAMTS3 NXPH3 FOS TEAD4 SCD KCND2 CCN1 ROR2 KDR EMILIN1 PPP1R1B VEGFB DAAM1 DCUN1D3 ACACA TMEM64 TLR2 GABARAPL1 SLC25A25 CXCL10 AACS BARX1 TYMS HPSE LY75 HSPB8 SAMD4A DAAM2 CDH3 TCIM MLPH RHOXF1 PPP1R13L NLRC5 PIK3R1 RPL22L1 GRAMD1C KLK7 KLF4 SLPI JUND MXRA7 NEK7 RASSF7 CEP55 AVPI1 TSC22D1 RASA3 KRT19 EDEM2 SERPINH1 MYL9 SERPINB12 DNAJA4 RFC4 NKD2 GCK FXYD1 TGM1 TCEAL2 SPMIP10 POLN NBPF4 FAM171A1 WNK4 PLEKHA6 FILIP1L HRCT1 FUT5 FGF10 EBF2 MAMDC4 TNFSF14 RAP1GAP2 ENPP7 IER2 LGI1 BMPER ITGB5 PLEKHG5 GUCY2F KRT8 ADH1C DNMT1 ITGB1BP1 NTRK2 CDKN1A TEF NUSAP1 TNFAIP2 TDRD5 AMMECR1 PXDC1 BGN CSN1S1 ZNF883 HSPH1 H2BC5 EFHD1 CH25H HDHD5 HINT3 TRMT13 ANGPTL8 PALMD MARCKSL1 NPY1R MYRF CITED2 TRANK1 TIPARP RAB30 TAP1 TSC22D3 CHST15 GPLD1 LBP MATCAP1 NEDD9 SESN1 ARHGEF6 FOXF1 DHCR24 CA12 APOE LCN2 COL24A1 NEDD4L CUTC TM4SF1 MFAP4 DCHS2 MMD FAT3 TLN2 SYNDIG1L GRB14 WDR86 HOXA7 DUSP1 TAMALIN EPB41L2 SIK1 SYNPO LMNB1 CRYAB HES1 TMEM151A SIX1 STIL GPR183 ITFG2 GATM AQP9 CREM DHCR7 SEL1L3 ADGRE1 ASS1 BCL2 CD300LF IFIT1 TTYH1 DDR2 DNAJB1 NR4A3 C2 PCOLCE KANK4 LYPD6B FBXW10B SRPX2 TCF21 SYN3 COL1A1 DPYS EZH2 HOXB8 FAM107A NOVA1 PLA2G2A
Column: pone.0332038.s002.xlsx-Sheet1-id

Paper: PMC12488023
